Paper: PMC7982650 (part 31 of 45)
Source: Rummagene, which extracts columns of genes from supplementary tables. Genes are given as human symbols even where the study used another organism, and not in the table's order.

Column: Data_Sheet_2.xlsx-Table_S7-Unnamed_7
Caption: (Ishigaki et al., 2020). The details of the two GWAS data are provided in **Supplementary Table 1**  Click here for additional data file
Genes (1886): ABAT, ABCA1, ABCA13, ABCB11, ABCC6, ABCC9, ABI2, ABI3BP, ABITRAM, ABLIM1, ABRAXAS1, ACACB, ACADL, ACBD7, ACCS, ACOT11, ACSS3, ACTN4, ACTR3B, ACTR3C, ACYP1, ADAMTS17, ADAMTS3, ADAMTSL4, ADCY2, ADGB, ADGRA1, ADGRA3, ADGRD2, ADGRL2, ADGRV1, ADHFE1, ADK, ADPRS, AEBP1, AEBP2, AFG1L, AGBL2, AGBL3, AGBL4, AGPAT3, AGR3, AGT, AHI1, AHNAK, AHNAK2, AIM2, AK1, AK3, AK4, AK7, AK8, AK9, AKAP13, AKAP9, AKNA, ALDH1L1, ALDH2, ALDH3A1, ALDH7A1, ALMS1, ALX4, AMBP, AMOTL1, ANGPT1, ANKDD1B, ANKEF1, ANKFN1, ANKK1, ANKMY1, ANKRD26, ANKRD30BL, ANKRD37, ANKRD42, ANKRD45, ANKRD53, ANKRD54, ANKRD6, ANKRD66, ANKRD9, ANKS1A, ANKUB1, ANO6, ANTXR1, ANTXR2, ANXA1, ANXA11, ANXA2, AOC1, AOPEP, AP3M2, APC, APCDD1, APH1B, APTX, AQP4, ARHGAP18, ARHGAP32, ARHGAP39, ARHGAP40, ARHGAP42, ARHGAP5, ARHGEF26, ARHGEF28, ARHGEF33, ARK2C, ARK2N, ARL13B, ARL3, ARL4C, ARL5A, ARL6, ARL9, ARMC2, ARMC3, ARMC9, ARMH1, ARNT2, ARSJ, ASAP3, ASB14, ASB3, ASPH, ASPNAT, ASTN2, ASXL1, ATAD2B, ATF3, ATG9B, ATL2, ATP2C2, ATP8B2, ATRNL1, ATXN1, ATXN2, AXDND1, AZIN1, B3GALT5, B3GLCT, B3GNT4, B3GNT5, B9D1, B9D2, BAIAP2, BAIAP3, BAMBI, BARX2, BASP1, BBOF1, BBOX1, BBS4, BBS9, BCAR3, BCAS4, BCAT2, BCL9L, BCO2, BEND7, BEST4, BICC1, BIN3, BMAL2, BMP3, BMP6, BMP7, BMPR1A, BMPR1B, BOC, BPHL, BTBD19, BTBD9, BTC, BTG4, C10orf105, C10orf143, C10orf53, C10orf67, C11orf16, C11orf58, C11orf65, C11orf97, C12orf75, C14orf180, C19orf18, C19orf44, C1D, C1QTNF8, C1orf141, C1orf87, C20orf96, C21orf58, C22orf15, C22orf23, C2CD3, C2orf81, C5, C5AR1, C5orf63, C6orf118, C6orf52, C7orf57, C8orf34, C9orf43, C9orf72, CA13, CA3, CAB39L, CABCOCO1, CABIN1, CACHD1, CACNB2, CACNG6, CACUL1, CADM3, CADPS2, CALY, CAMK2G, CANX, CAP2, CAPN2, CAPS, CAPS2, CAPSL, CARF, CARMIL1, CASP7, CASP9, CASZ1, CAT, CATIP, CATSPERB, CATSPERD, CATSPERE, CAVIN1, CBY1, CC2D2A, CCDC102A, CCDC121, CCDC13, CCDC138, CCDC146, CCDC148, CCDC157, CCDC17, CCDC170, CCDC171, CCDC175, CCDC180, CCDC181, CCDC186, CCDC190, CCDC191, CCDC200, CCDC24, CCDC28A, CCDC30, CCDC33, CCDC34, CCDC38, CCDC40, CCDC57, CCDC60, CCDC66, CCDC69, CCDC74A, CCDC74B, CCDC78, CCDC8, CCDC81, CCDC88B, CCDC88C, CCN1, CCN2, CCNA1, CCNJL, CCNO, CCPG1, CD109, CD164L2, CD36, CDADC1, CDC14A, CDC42BPG, CDC42EP4, CDCA7L, CDH11, CDHR3, CDHR4, CDK7, CDK9, CDKL3, CDKL4, CDNF, CDO1, CDS1, CELA2B, CELSR1, CEMIP, CENPF, CEP112, CEP126, CEP162, CEP164, CEP41, CEP43, CEP83, CEP89, CEP95, CERKL, CFAP100, CFAP107, CFAP119, CFAP126, CFAP144, CFAP157, CFAP161, CFAP20, CFAP206, CFAP20DC, CFAP210, CFAP221, CFAP251, CFAP263, CFAP276, CFAP299, CFAP300, CFAP36, CFAP418, CFAP43, CFAP44, CFAP45, CFAP46, CFAP52, CFAP53, CFAP54, CFAP57, CFAP58, CFAP61, CFAP65, CFAP69, CFAP70, CFAP73, CFAP74, CFAP77, CFAP90, CFAP91, CFAP92, CFAP95, CFAP96, CFAP97, CGNL1, CHCHD6, CHD6, CHIC2, CHN1, CHPT1, CHST15, CHST4, CHST6, CHST9, CIART, CIB1, CIBAR1, CIBAR2, CIMAP1B, CIMAP3, CIMIP1, CIMIP2B, CIMIP2C, CIMIP5, CIMIP6, CIT, CKB, CLBA1, CLDN18, CLDN3, CLHC1, CLIC5, CLIC6, CLSTN1, CLU, CLXN, CLYBL, CMSS1, CNGA4, CNN3, CNTLN, CNTN1, CNTN3, CNTNAP3B, CNTRL, COG7, COL16A1, COL21A1, COL22A1, COL27A1, COL28A1, COL5A1, COL5A2, COL6A1, COL6A2, COL8A1, COL8A2, COLEC12, COLQ, COQ10A, COQ4, COQ8B, COQ9, COX6B2, CP, CPE, CPLANE1, CPT1A, CRB1, CRB2, CREB3L4, CRIP2, CRISPLD1, CRLF1, CROCC, CRY1, CSGALNACT1, CSMD3, CSNK1G1, CSPP1, CSRP2, CST3, CSTPP1, CTNNA2, CTNS, CTXN1, CUBN, CXCL12, CXXC4, CYB561, CYB561A3, CYB5D1, CYB5D2, CYP11A1, CYP39A1, CYS1, CYSTM1, DAAM1, DALRD3, DAP, DAPK1, DAW1, DCAKD, DCBLD2, DCDC1, DCDC2, DCDC2B, DCLK1, DCLK2, DCST2, DDAH1, DDAH2, DDB1, DDR2, DDX17, DDX5, DENND2B, DENND6B, DERL3, DEUP1, DGLUCY, DHRS3, DHX40, DIAPH1, DIAPH3, DIS3L2, DIXDC1, DKKL1, DLAT, DLEC1, DLG4, DLL1, DLX3, DLX4, DMKN, DMPK, DMRTA1, DNAAF1, DNAAF10, DNAAF11, DNAAF3, DNAAF4, DNAAF5, DNAAF8, DNAH1, DNAH10, DNAH11, DNAH12, DNAH2, DNAH3, DNAH5, DNAH6, DNAH7, DNAH9, DNAI1, DNAI2, DNAI3, DNAI4, DNAI7, DNAJB1, DNAJB13, DNAJC10, DNAJC27, DNAL1, DNALI1, DNPH1, DOC2A, DOCK7, DOK5, DPCD, DPP10, DPP6, DPPA2, DPY19L2, DPYSL3, DRC1, DRC10, DRC11, DRC12, DRC2, DRC3, DRC4, DRC5, DRC7, DRC8, DRC9, DSE, DSG2, DTHD1, DTNA, DUSP18, DYDC1, DYDC2, DYNC2H1, DYNC2I1, DYNC2I2, DYNC2LI1, DYNLL1, DYNLRB2, DYNLT1, DYNLT4, DYNLT5, DYRK1A, DYRK1B, DYRK2, DYRK3, DYTN, DZANK1, DZIP1, DZIP1L, DZIP3, E2F5, E2F7, EBF2, EBNA1BP2, ECHDC2, ECM2, ECRG4, ECT2L, EDNRB, EFCAB10, EFCAB11, EFCAB12, EFCAB6, EFCAB7, EFCC1, EFEMP1, EFHB, EFHC1, EFNA5, EFNB3, EHBP1L1, EHF, ELN, EML5, EML6, EMP1, EMX2, ENAH, ENDOG, ENKD1, ENKUR, ENO1, ENO4, ENPEP, ENPP5, ENSA, ENTPD2, ENTPD7, ENTREP1, EPB41L4A, EPCIP, EPHB1, EPHX1, EPHX2, EPOR, ERBB2, ERBB4, ERGIC3, ERICH3, ERICH6, ERICH6B, ERLIN2, ESR1, ESYT1, EVC, EVC2, EVI5, EXD3, EXOC4, EXOC5, EXPH5, EXT1, EYA1, EYA4, EZR, F11R, FABP6, FABP7, FADS2, FAM110B, FAM111A, FAM124B, FAM131A, FAM135B, FAM13A, FAM149A, FAM151A, FAM151B, FAM161A, FAM174A, FAM181A, FAM181B, FAM184A, FAM216B, FAM221B, FAM227A, FAM227B, FAM229B, FAM76A, FAM81A, FAM81B, FANK1, FARS2, FAS, FAT1, FAT3, FBF1, FBLN1, FBLN7, FBN2, FBXL13, FBXL2, FBXO15, FBXO16, FBXO2, FBXO31, FBXO36, FBXO39, FBXW10, FBXW10B, FBXW9, FER1L5, FGD6, FGF14, FGF2, FGFR1, FGGY, FHAD1, FHIP1A, FHOD3, FIGN, FILIP1, FILIP1L, FKBP9, FLACC1, FMN2, FNDC1, FNDC11, FNDC3B, FNDC7, FOLR1, FOS, FOXA1, FOXB1, FOXJ1, FOXN3, FOXP2, FREM1, FREM2, FRMD6, FRMPD2, FSD1L, FSIP1, FSTL1, FTO, FUT3, FUT9, FUZ, FZD3, FZD6, GABRG1, GABRG3, GALC, GALK2, GALNS, GALNT17, GALNT3, GALNT8, GAN, GAS2L1, GAS6, GAS7, GASK1B, GBP1, GBX2, GCC2, GCHFR, GDA, GEM, GET1, GFAP, GFOD2, GFPT2, GINS3, GIPR, GJA1, GKAP1, GLB1L, GLB1L2, GLDC, GLI2, GLI3, GLIS3, GMNC, GMPR, GNG12, GNG4, GOLGA2, GOLGA6L9, GOLIM4, GOLPH3L, GON4L, GPATCH2, GPBP1, GPC6, GPM6A, GPR135, GPR162, GPR39, GPRC5C, GPX8, GRAMD1C, GRAMD2A, GRAMD2B, GRAMD4, GREB1L, GRHL1, GRIA1, GRIK4, GRIN2A, GRIN3B, GRIP1, GRSF1, GRTP1, GSDMD, GSE1, GSTA3, GSTM2, GTF2E2, GTF2F2, GTF3C1, GULP1, HAGHL, HAS2, HDGF, HEATR4, HEATR5A, HEY2, HHAT, HIPK1, HIPK3, HIVEP1, HK1, HKDC1, HMGA2, HMGN3, HNF4G, HNRNPF, HOATZ, HPSE2, HRK, HS3ST3B1, HSBP1L1, HSD17B14, HSDL2, HSP90AA1, HSPA12A, HSPA1B, HSPB1, HSPB8, HSPBP1, HSPD1, HSPE1-MOB4, HSPG2, HSPH1, HVCN1, HYDIN, ICA1L, ID1, ID4, IFRD1, IFT122, IFT140, IFT172, IFT22, IFT27, IFT38, IFT43, IFT46, IFT52, IFT54, IFT56, IFT57, IFT70A, IFT74, IFT81, IFT88, IFTAP, IGF1R, IGF2BP2, IGFBP2, IGFBP5, IGSF10, IGSF9B, IL16, IL20RA, IL33, IL5RA, IL7, IMMP2L, INHBA, INHBB, INTU, IQANK1, IQCE, IQCH, IQCK, IQCN, IQGAP2, IQUB, IRAK1BP1, IRF6, IRS1, IRX1, IRX2, IRX3, IRX5, ISLR2, ISYNA1, ITGA3, ITGA8, ITGB4, ITGB5, ITGB8, ITPKB, ITPR1, ITPRID2, ITSN1, JHY, JPH2, JUN, KALRN, KANK1, KANSL1L, KATNAL1, KATNAL2, KATNIP, KAZN, KCNA5, KCNE1, KCNG1, KCNG3, KCNH3, KCNJ16, KCNJ3, KCNJ4, KCNMA1, KCNN2, KCNN3, KCNQ4, KCTD1, KCTD15, KCTD17, KCTD9, KDM3A, KDM6B, KIAA0319, KIAA0753, KIAA0825, KIAA1217, KIAA1549, KIAA1549L, KIAA1671, KIF17, KIF19, KIF24, KIF27, KIF3A, KIF6, KIF9, KITLG, KLF12, KLF5, KLHDC8A, KLHDC9, KLHL21, KLHL29, KLHL41, KLKB1, KMT5C, KNDC1, KSR2, KY, LAMA1, LAMA3, LARS2, LAYN, LCA5, LCA5L, LCAT, LCLAT1, LDLRAD2, LDLRAD4, LEF1, LEKR1, LGR4, LGR6, LHX8, LHX9, LIAT1, LIFR, LIN7A, LIPF, LIPJ, LMLN, LMNTD1, LMO2, LMX1A, LMX1B, LONRF2, LOX, LOXL1, LPAR3, LRATD2, LRBA, LRGUK, LRIG3, LRP11, LRP2BP, LRP5, LRP6, LRRC10B, LRRC18, LRRC19, LRRC2, LRRC23, LRRC27, LRRC31, LRRC34, LRRC36, LRRC37A3, LRRC3B, LRRC43, LRRC46, LRRC49, LRRC56, LRRC61, LRRC71, LRRC73, LRRC9, LRRFIP1, LRRFIP2, LRRIQ1, LRRIQ3, LRRIQ4, LRRN1, LRRN2, LRWD1, LSMEM1, LTBP1, LTBP2, LTBP3, LYPD1, LYPD2, LYPD6, LYPLA2, LZTFL1, MAFA, MAGI1, MAK, MAML2, MAN1C1, MAP2, MAP3K14, MAP3K19, MAP3K20, MAP4, MAP6, MAP9, MAPK10, MAPK15, MAPK4, MARVELD2, MASP1, MAT1A, MATCAP2, MATN2, MBOAT7, MCC, MCOLN3, MCU, MDFIC, MDH1B, MEAF6, MED12L, MED25, MEGF9, MEIG1, MEIS2, METRN, METTL15, METTL27, MFAP2, MFHAS1, MGMT, MGST1, MIB1, MICA, MIPEP, MKS1, MKX, MLC1, MLF1, MLIP, MLLT1, MLPH, MMEL1, MMP14, MMP16, MMP24OS, MNAT1, MNS1, MNT, MOB1B, MOGAT1, MOK, MORN1, MORN2, MORN3, MORN5, MPDZ, MPP7, MRAP, MRAP2, MRC2, MRE11, MRNIP, MRRF, MSI1, MSI2, MSX1, MT1E, MT1F, MT1G, MT1H, MT1X, MT2A, MTMR11, MTRR, MTSS2, MTTP, MTX1, MUSK, MYB, MYCBP, MYCBP2, MYCBPAP, MYEF2, MYH10, MYLK3, MYO15B, MYO3A, MYO5B, MYO5C, MYO7A, MYO9A, MYOF, MYORG, MZB1, N4BP2, NAA11, NAA40, NADK2, NAF1, NANOS1, NAT14, NCALD, NCKAP1, NCS1, NDNF, NEB, NEBL, NEDD1, NEIL1, NEK1, NEK10, NEK11, NEK4, NEK5, NELFA, NELL2, NEURL1B, NFATC1, NFATC2, NFIA, NFIB, NFYC, NGEF, NHERF4, NHSL3, NID2, NIM1K, NIN, NINL, NIPSNAP2, NKD2, NKX6-1, NLRC3, NMB, NME5, NME7, NME9, NNAT, NOS1AP, NOTCH2, NOVA1, NOXA1, NOXRED1, NPAS3, NPHP1, NPHP4, NR2F1, NR4A1, NR4A3, NRF1, NRG3, NRG4, NRTN, NSMF, NSUN7, NT5C2, NT5DC2, NT5DC3, NTN1, NTN4, NTN5, NTRK2, NTS, NUBPL, NUDC, NUDT4, NUMB, NUMBL, NUP153, NWD1, NXN, NXNL2, NXPH3, OCA2, ODAD1, ODAD2, ODAD3, ODAD4, ODF2, ODF2L, OGDH, OLAH, OR14J1, OR2J2, OR5V1, ORAI2, ORAI3, ORC6, OSBPL11, OSBPL3, OSBPL6, OSCP1, OTOS, OTX1, OTX2, P2RY1, P2RY14, P3H2, P4HA2, P4HTM, PABPC1L, PACRG, PACRGL, PALLD, PALMD, PAMR1, PAQR3, PARD3, PARD3B, PARD6B, PARD6G, PASK, PATJ, PAWR, PAX6, PAX7, PAXBP1, PBLD, PBX1, PBX4, PBXIP1, PCED1B, PCM1, PCNX4, PCSK4, PCSK5, PDCD4, PDE3A, PDE4DIP, PDLIM3, PDLIM4, PDLIM5, PDZD9, PDZRN3, PER2, PFDN6, PFKFB2, PFKP, PGAM2, PGAP1, PGR, PHACTR1, PHC1, PHF21B, PHF7, PHKG1, PHTF1, PHYHD1, PIERCE1, PIERCE2, PIGR, PIH1D2, PIP5K1A, PITPNC1, PITPNM1, PKIG, PKM, PKNOX2, PLCB4, PLCD3, PLCE1, PLCH1, PLCZ1, PLEC, PLEKHA4, PLEKHA5, PLEKHA7, PLEKHB2, PLEKHG4B, PLIN4, PLIN5, PLOD2, PLPP5, PLSCR4, PLTP, PLXNA2, PLXNB2, PLXNC1, PNISR, PNMA2, POFUT2, POGLUT3, POLE2, POLR1C, POLR3H, POR, POTEI, POU2AF1, POU2AF3, POU3F2, PPARGC1A, PPIC, PPIL6, PPL, PPM1E, PPOX, PPP1CB, PPP1R12B, PPP1R14C, PPP1R15A, PPP1R16A, PPP1R1B, PPP1R42, PPP1R7, PPP2CB, PPP3CB, PPP4R3A, PPP5C, PRCP, PRDM16, PRDM5, PRDX5, PREX2, PRICKLE2, PRKD1, PRKD2, PRKG1, PROB1, PROCA1, PROCR, PROK2, PROM1, PROS1, PRPSAP1, PRR29, PRR7, PRSS54, PSD2, PSD3, PSPH, PTCH1, PTCH2, PTGDR, PTGES3, PTGR1, PTK7, PTPN14, PTPN20, PTPN21, PTPN3, PTPRA, PTPRC, PTPRG, PTPRQ, PTPRZ1, PTRH1, PURG, PXDC1, PYGO1, PZP, RAB11FIP1, RAB28, RAB36, RABL2A, RABL2B, RAD51AP2, RAD51B, RAD9A, RADIL, RALGPS2, RANBP3L, RARA, RARG, RARRES2, RASAL2, RASEF, RASSF10, RASSF7, RASSF8, RASSF9, RAVER2, RBM23, RBM24, RBM38, RBM43, RBP1, RBPMS2, RCL1, RCN1, REEP1, RERG, REST, REV3L, RFX2, RFX3, RFX4, RGL1, RGL2, RGL3, RGMA, RGS12, RGS22, RGS9, RHOD, RHPN1, RHPN2, RIBC2, RIC8B, RIIAD1, RIMKLB, RIPK4, RIPOR2, RIPOR3, RNASE4, RNF169, RNF182, RNF19A, RNF215, RNF32, RNF4, RNF43, RNGTT, RNLS, ROBO2, ROPN1L, ROR1, ROR2, RORA, RORC, RPE65, RPGRIP1L, RPH3A, RPP38, RRAS2, RREB1, RRP12, RSPH1, RSPH10B, RSPH10B2, RSPH14, RSPH3, RSPH4A, RSPH9, RUFY1, RUVBL1, RUVBL2, RYR3, S100A10, SACK1H, SALL2, SALL3, SAMD15, SAMD4A, SANBR, SAP30BP, SATB2, SAXO1, SAXO2, SAXO4, SAXO6, SCGB1D2, SCGB2A1, SCIN, SCN1A, SCN4B, SCN9A, SCUBE3, SDC2, SDK1, SDK2, SDR42E2, SELENBP1, SEMA5B, SERP1, SERPING1, SERPINH1, SERPINI2, SESN1, SETBP1, SFI1, SFRP4, SFTPD, SFXN5, SGMS2, SGSM1, SH3BGR, SH3BGRL2, SHANK2, SHROOM3, SINHCAF, SIPA1L1, SIRAL2, SIRT3, SIX3, SIX4, SIX5, SKIDA1, SLC12A4, SLC12A7, SLC15A2, SLC16A12, SLC16A13, SLC16A9, SLC18B1, SLC1A3, SLC20A2, SLC22A4, SLC24A1, SLC24A4, SLC25A17, SLC25A29, SLC27A6, SLC28A3, SLC29A4, SLC2A10, SLC2A12, SLC35E4, SLC36A4, SLC38A3, SLC38A6, SLC39A12, SLC41A1, SLC44A4, SLC44A5, SLC47A2, SLC4A4, SLC66A2, SLC6A16, SLC7A11, SLC7A2, SLC9C1, SLC9C2, SLF1, SLFN13, SLIT2, SLIT3, SMAD1, SMAD6, SMC5, SMC6, SMIM8, SMO, SMOC1, SMPD2, SMYD2, SNAPC1, SNCAIP, SNED1, SNTB1, SNTG2, SNTN, SNX31, SOD3, SORBS1, SORBS2, SOX2, SOX4, SOX5, SOX6, SOX9, SP8, SP9, SPA17, SPACA9, SPAG1, SPAG16, SPAG17, SPAG6, SPAG8, SPATA17, SPATA18, SPATA24, SPATA33, SPATA4, SPATA6L, SPATA7, SPATS2L, SPEF1, SPEF2, SPHK1, SPICE1, SPIN1, SPIRE2, SPMAP2L, SPMIP3, SPMIP6, SPON2, SPTAN1, SPX, SRGAP3, SRI, SSBP2, SSBP3, SSBP4, SSC5D, SSPN, ST13, ST3GAL6, ST6GALNAC2, ST8SIA1, STAMBPL1, STIM1, STK11IP, STK32A, STK33, STK36, STMND1, STOML3, STON1-GTF2A1L, STON2, STOX1, STOX2, STPG1, STPG2, STRBP, STX19, STX2, STXBP4, SUGCT, SULF1, SULT1C4, SUMO1, SUN1, SV2C, SVIL, SVOPL, SYDE2, SYNC, SYNE1, SYNE2, SYNGAP1, SYNPO2, SYT10, SYT17, SYTL3, TACC2, TAF1B, TAFA2, TAFA5, TAS1R1, TASP1, TBC1D19, TBC1D32, TBC1D8, TC2N, TCEA3, TCF24, TCF7, TCF7L1, TCF7L2, TCP11L2, TCTN1, TCTN2, TDRD1, TDRD3, TDRP, TEAD1, TEAD2, TEAD3, TEKT1, TEKT2, TEKT3, TEKT4, TENM3, TEX15, TEX22, TEX26, TEX9, TG, TGFB2, TGFBR3, TGIF1, TGM3, THADA, THRAP3, TIAM1, TIGD4, TLE3, TLN2, TMC1, TMC4, TMCO4, TMEM107, TMEM108, TMEM123, TMEM138, TMEM158, TMEM190, TMEM212, TMEM218, TMEM219, TMEM220, TMEM231, TMEM232, TMEM234, TMEM237, TMEM254, TMEM52, TMEM67, TMEM68, TMF1, TMT1A, TMTC1, TMX4, TNFRSF10B, TNFRSF11B, TNFRSF19, TNFRSF25, TNIK, TNNI3, TNRC6B, TNXB, TOB1, TOGARAM1, TOGARAM2, TOM1L1, TOP6BL, TP53BP1, TP73, TPBG, TPM1, TPPP3, TPST2, TRAF3, TRAF5, TRAK1, TRDMT1, TRDN, TRIM29, TRIM37, TRIM55, TRIM66, TRMT9B, TRPC6, TRPS1, TRPV1, TSGA10, TSNAXIP1, TSPAN2, TSPAN3, TSPOAP1, TTC12, TTC16, TTC21A, TTC21B, TTC23, TTC23L, TTC29, TTC34, TTC5, TTC6, TTC8, TTLL10, TTLL3, TTLL5, TTLL6, TTLL9, TUB, TUBA3E, TUBA4B, TUBB4B, TULP3, TUSC3, TWIST1, TXLNB, TYMP, TYW1, UBC, UBE3D, UBL3, UBN2, UBTD1, UBXN10, UBXN11, UFC1, ULK4, UNC119B, UNC93B1, UROC1, USP43, USP53, UTRN, VANGL1, VANGL2, VCL, VEGFC, VEPH1, VGLL4, VIM, VPS53, VWA3A, VWA3B, VWA5B1, VWC2L, VWCE, WARS2, WDPCP, WDR19, WDR25, WDR27, WDR31, WDR35, WDR38, WDR49, WDR54, WDR6, WDR73, WDR86, WDR90, WDR93, WEE1, WFDC10B, WFDC3, WFS1, WHR1, WHRN, WIPF2, WIPF3, WLS, WNK2, WNT16, WNT5B, WNT8A, WNT9A, WRAP53, WRN, WTIP, WWC1, WWOX, WWTR1, XPNPEP3, YAP1, YBX3, YJU2B, ZBBX, ZBED5, ZBTB18, ZBTB46, ZBTB7C, ZC2HC1A, ZC2HC1C, ZC3H6, ZDHHC1, ZDHHC11, ZDHHC17, ZDHHC23, ZFAND5, ZFHX2, ZFHX4, ZFP36L1, ZIC1, ZMYND10, ZMYND12, ZNF135, ZNF19, ZNF20, ZNF214, ZNF217, ZNF219, ZNF235, ZNF248, ZNF273, ZNF296, ZNF396, ZNF423, ZNF428, ZNF440, ZNF444, ZNF473, ZNF487, ZNF497, ZNF516, ZNF584, ZNF606, ZNF69, ZNF703, ZNF837, ZNF875, ZNF98, ZNHIT2, ZNRF3, ZSCAN1, ZSCAN18, ZSCAN5A

Column: Data_Sheet_2.xlsx-Table_S7-Unnamed_8
Caption: (Ishigaki et al., 2020). The details of the two GWAS data are provided in **Supplementary Table 1**  Click here for additional data file
Genes (1952): AACS, AAK1, ABAT, ABCA10, ABCA3, ABCA5, ABCA7, ABCB9, ABCD4, ABCG5, ABHD14A-ACY1, ABHD17C, ABHD8, ABLIM1, ABLIM2, ABLIM3, ABTB3, ACAT2, ACOT7, ACTL6B, ACTN1, ACTR3B, ACTR3C, ACVR1B, ACVR2A, ADAM11, ADAM19, ADAM22, ADAM23, ADAM32, ADAMTS10, ADAMTS19, ADAMTS2, ADAMTS5, ADAMTS8, ADAMTSL1, ADARB1, ADARB2, ADCY1, ADCY10, ADCY8, ADCY9, ADD2, ADGRB1, ADGRB3, ADGRL1, ADGRL2, ADGRL3, AEBP2, AFF3, AGAP2, AGAP3, AGBL4, AGO4, AHCYL2, AHDC1, AIFM3, AIG1, AKAP12, AKAP19, AKAP6, AKAP9, AKIRIN2, AKR1E2, ALDH18A1, ALDH5A1, ALK, ALKBH8, ALOX12B, AMER3, AMH, AMIGO1, AMIGO2, AMPD2, AMPH, AMY2B, ANK1, ANK3, ANKRD13C, ANKRD16, ANKRD18B, ANKRD24, ANKRD26, ANKRD30BL, ANKRD33B, ANKRD34C, ANKRD36, ANKRD36C, ANKRD46, ANKRD55, ANKRD6, ANKRD7, ANKS1B, ANKS6, ANO10, ANO4, ANO5, ANP32E, ANTXR1, ANXA11, ANXA6, AP1G2, AP1S3, AP2A2, AP3B2, AP3M2, AP4S1, APC, APLP2, APPL2, ARG2, ARHGAP24, ARHGAP28, ARHGAP32, ARHGAP44, ARHGAP5, ARHGDIG, ARHGEF11, ARHGEF17, ARHGEF25, ARHGEF33, ARID1B, ARID3B, ARID5B, ARK2C, ARL4C, ARL6, ARMC2, ARMC9, ARMH4, ARSG, ARSJ, ASAH2B, ASGR1, ASIC1, ASIC4, ASPH, ASPHD2, ASRGL1, ASTN1, ASTN2, ASXL3, ATAD2, ATCAY, ATF7IP2, ATG5, ATN1, ATP10D, ATP1B1, ATP1B2, ATP2A2, ATP2B1, ATP2B2, ATP2B4, ATP2C1, ATP6V0E2, ATP6V1B2, ATP7B, ATP8A2, ATP9A, ATPAF1, ATRNL1, ATXN7L3, AUTS2, AVIL, AXIN1, AXIN2, B3GALNT1, B3GALT5, B3GLCT, B4GALNT1, B4GALT6, BACH1, BACH2, BAG4, BAIAP2, BASP1, BBS4, BCAS4, BCAT1, BCL11A, BCL7A, BCL9, BDH1, BEND4, BEND6, BEND7, BICC1, BICD1, BICDL1, BLTP3A, BLTP3B, BMAL1, BMERB1, BMP6, BMPER, BMPR2, BRINP1, BRINP2, BRPF3, BRSK1, BRSK2, BSN, BTBD10, BTBD2, BTBD8, BTBD9, BTRC, BZW2, C11orf87, C1QTNF2, C1orf115, C1orf21, C2CD5, C2orf15, C2orf80, C3orf70, C6, C8orf88, CA10, CA11, CA8, CABP1, CACHD1, CACNA1A, CACNA1B, CACNA1C, CACNA1D, CACNA1E, CACNA1G, CACNA1I, CACNA2D2, CACNA2D3, CACNB2, CACNB3, CACNB4, CACNG2, CACNG3, CACNG7, CACNG8, CADM1, CADM3, CADPS, CALB2, CALM1, CALM3, CALN1, CALY, CAMK1, CAMK2B, CAMK2D, CAMK2N2, CAMK4, CAMKK1, CAMKV, CAMLG, CAMSAP3, CAMTA1, CAP2, CARMIL1, CARMIL2, CARMIL3, CASKIN1, CASR, CATSPER2, CBFA2T3, CBLN4, CBX1, CCAR1, CCDC134, CCDC14, CCDC149, CCDC171, CCDC180, CCDC28A, CCDC3, CCDC57, CCDC6, CCDC66, CCDC82, CCDC85A, CCDC92, CCNF, CCNJL, CCSAP, CCSER1, CD200, CD247, CD276, CDADC1, CDC42EP3, CDC7, CDH10, CDH12, CDH13, CDH18, CDH2, CDH22, CDH7, CDH8, CDIN1, CDK14, CDK5R1, CDK5R2, CDK7, CDK8, CDO1, CDON, CDR2, CDS1, CDYL2, CEACAM19, CELF1, CELF2, CELF3, CELF4, CELF5, CELSR3, CEND1, CENPC, CENPV, CEP112, CEP126, CEP15, CEP295, CEP43, CEP83, CEP95, CERS5, CERS6, CES3, CGREF1, CHD3, CHD5, CHGA, CHGB, CHL1, CHN1, CHRM2, CHRM3, CHRNA3, CHRNA7, CHRNB2, CHSY3, CIBAR1, CILK1, CIROZ, CISD1, CIT, CITED2, CKAP2, CKMT1A, CKMT1B, CLDN12, CLIP1, CLIP3, CLSPN, CLSTN1, CLSTN2, CLSTN3, CLVS1, CLVS2, CMIP, CMSS1, CNIH2, CNKSR3, CNNM1, CNNM2, CNRIP1, CNTN1, CNTN3, CNTN4, CNTN5, CNTN6, CNTNAP2, CNTNAP5, CNTROB, COL10A1, COL11A1, COL19A1, COL21A1, COL24A1, COL25A1, COL26A1, COL4A1, COL4A2, CORIN, CORO2A, CORO6, COX10, CPAP, CPE, CPEB3, CPLX1, CPLX2, CPLX3, CPNE4, CPNE5, CPNE6, CPNE7, CPT1C, CREG1, CREG2, CRMP1, CRPPA, CRTAC1, CRY2, CSAD, CSDC2, CSMD1, CSMD3, CSNK1E, CSPP1, CSRNP2, CSRNP3, CSRP2, CTDSPL, CTNNA2, CTNND1, CTNND2, CTSK, CTTNBP2, CTXN3, CUX1, CUX2, CX3CL1, CXXC4, CYFIP2, CYP2E1, CYP2U1, CYP46A1, CYRIA, CYRIB, DAAM1, DACT1, DAPK1, DBP, DCAF10, DCBLD2, DCC, DCLK1, DCLK2, DCLK3, DDAH1, DDN, DDX24, DDX60L, DEAF1, DEFB1, DENND1B, DENND2B, DENND2C, DENND5B, DENND6B, DGAT2, DGKE, DGKI, DHFR, DHX57, DIPK1B, DIRAS2, DIRAS3, DISC1, DISP2, DISP3, DLEU7, DLG2, DLG4, DLGAP1, DLGAP2, DLGAP3, DLGAP4, DMBX1, DMTN, DMXL2, DNA2, DNAAF1, DNAAF11, DNAH14, DNAH6, DNAJC18, DNM1, DNMBP, DOC2B, DOCK3, DOCK7, DOK4, DOK5, DOK6, DOP1A, DPF1, DPH1, DPP6, DPY19L1, DPY19L2, DPYS, DRC4, DSCAM, DSCAML1, DSEL, DSN1, DTX2, DTX4, DUSP26, DUSP8, DYNC1I1, DYNC2H1, DYNC2I1, DZANK1, DZIP1, EEF1A2, EEF2K, EEIG2, EEPD1, EFCAB13, EFCAB5, EFNA3, EFNA5, EFR3A, EHBP1, EHD3, EIF4E1B, EIPR1, ELAVL2, ELAVL3, ELAVL4, ELMO2, ELMOD1, ELOVL4, ELOVL6, EMB, EML4, EML5, EML6, ENC1, ENO2, ENSA, ENTPD4, EPB41, EPB41L1, EPB41L3, EPB41L4A, EPB41L5, EPG5, EPHA10, EPHA3, EPHA4, EPHA6, EPHA8, EPHB1, EPHB3, EPHX4, ERC1, ERC2, ERICH2, ERICH3, EVL, EXTL1, EXTL3, EZH2, F11, F2R, FADS1, FADS6, FAIM2, FAM110B, FAM117A, FAM117B, FAM135B, FAM151B, FAM153A, FAM163B, FAM169A, FAM171A2, FAM184A, FAM184B, FAM185A, FAM222B, FAM234B, FAM43A, FAM78B, FANCA, FAT3, FAXC, FBLL1, FBLN7, FBN1, FBN2, FBXL16, FBXL17, FBXL20, FBXO16, FBXO21, FBXO27, FBXO3, FBXO34, FBXO41, FBXO44, FBXW7, FGF11, FGF14, FGF17, FGF9, FHL2, FIG4, FIGN, FILIP1, FJX1, FKBP3, FLRT2, FLRT3, FLYWCH1, FMN2, FNBP1L, FNDC5, FOCAD, FOXP1, FOXP2, FRAS1, FRMD3, FRMD4A, FRMD6, FRMPD1, FRRS1L, FRY, FSD1L, FSTL4, FUT9, FZD1, FZD3, G2E3, GABBR1, GABBR2, GABRA1, GABRA2, GABRA4, GABRA5, GABRA6, GABRB1, GABRB2, GABRB3, GABRG2, GABRR2, GAD1, GAD2, GAL3ST3, GALNT11, GALNT13, GALNT14, GALNT16, GALNT18, GALNT9, GALNTL6, GALR1, GAP43, GAREM1, GARNL3, GATA2, GATA3, GDA, GDAP1, GDAP1L1, GDPD1, GDPD5, GFRA1, GFRA2, GGA2, GGT7, GGTLC2, GINS1, GIPC2, GJD2, GLCCI1, GLCE, GLIPR1, GLIS1, GLRA1, GLRB, GLS, GLS2, GLYAT, GLYATL2, GMCL1, GMDS, GNA14, GNAL, GNAS, GNB3, GNB5, GNG12, GNG2, GNG3, GNG4, GNGT1, GNPDA2, GOLGA8A, GP6, GPATCH8, GPC6, GPD1L, GPHN, GPLD1, GPM6A, GPR12, GPR137C, GPR153, GPR158, GPR161, GPR162, GPR176, GPR180, GPR19, GPR63, GPR85, GPR88, GPRIN1, GPRIN3, GRAMD1B, GREM2, GRIA1, GRIA2, GRIA4, GRID1, GRIK1, GRIK2, GRIK5, GRIN1, GRIN2A, GRIN2B, GRIN2D, GRIN3A, GRIP1, GRIP2, GRK3, GRK4, GRM1, GRM4, GRM5, GRM7, GSE1, GSG1L, GSTA4, GSTO2, GTF2IRD1, GTF3C1, GUCY1A1, GUCY1A2, GUCY1B1, GULP1, H1-0, H1-10, H2AZ2, HACE1, HADH, HCN1, HCN3, HCN4, HDAC9, HDGFL3, HEATR4, HECTD2, HECTD4, HERC1, HERC6, HEXIM1, HFM1, HGF, HIC2, HIVEP1, HIVEP2, HIVEP3, HK1, HLF, HMCN1, HMGB1, HMGCLL1, HMGCR, HMGCS1, HMGN2, HOMER1, HOMER2, HOOK1, HPCA, HPCAL1, HPCAL4, HRH1, HRH3, HS2ST1, HS3ST2, HS3ST3A1, HS3ST3B1, HS6ST3, HSD17B14, HSDL1, HSF2, HSPA12A, HSPA4L, HSPH1, HTR1E, HTR2A, HTR5A, HTR7, HUS1, HYCC2, ICA1, ICA1L, ICAM5, IGF1, IGFBP3, IGFBPL1, IGFL4, IGLON5, IGSF21, IGSF22, IGSF3, IGSF9B, IL34, ILDR2, IMMP2L, IMPDH1, INA, ING3, INPP4A, INSM1, INSM2, INSYN1, INSYN2B, IP6K2, IPCEF1, IPMK, IQCF3, IQCN, IQSEC3, IRAK1BP1, IRS1, ITGA10, ITGA8, ITGB3, ITPR1, ITSN1, JADE1, JAG1, JAKMIP1, JHY, JPH3, JPH4, JPT1, KALRN, KAT6B, KAZN, KCNA2, KCNA3, KCNAB2, KCNAB3, KCNB1, KCNC1, KCNC2, KCNC3, KCNC4, KCND2, KCNH2, KCNH5, KCNH7, KCNIP2, KCNIP4, KCNJ12, KCNJ3, KCNJ6, KCNK12, KCNK3, KCNK4, KCNN1, KCNQ2, KCNQ5, KCNT1, KCTD1, KCTD16, KCTD2, KCTD8, KDM1A, KDM6B, KHDC1, KHDRBS2, KHDRBS3, KHSRP, KIAA0319, KIAA0513, KIAA0825, KIAA1217, KIAA1549L, KIAA1958, KIF21A, KIF21B, KIF3C, KIF5A, KIFAP3, KIFC2, KIFC3, KIRREL1, KIT, KIZ, KLF12, KLHDC10, KLHDC3, KLHDC8B, KLHL20, KLHL23, KLHL29, KLHL5, KLHL7, KMT2A, KNDC1, KRT222, KRT7, KSR2, KY, KYAT1, KYAT3, L1TD1, L2HGDH, L3MBTL4, LAMB1, LANCL2, LAPTM4B, LARGE1, LARP1B, LASP1, LBH, LCLAT1, LDB1, LDB2, LDLR, LEF1, LGALS8, LHFPL4, LHX5, LIN28A, LIN28B, LIN7A, LIN7C, LINGO1, LINGO2, LMBRD2, LMO1, LMO3, LMO7, LMTK2, LMTK3, LNP1, LNX1, LONRF1, LONRF2, LPCAT1, LPO, LRCH1, LRFN1, LRFN2, LRFN5, LRP1B, LRP3, LRRC17, LRRC20, LRRC34, LRRC37B, LRRC3B, LRRC49, LRRC4B, LRRC4C, LRRC55, LRRC61, LRRC7, LRRFIP1, LRRN2, LRRN3, LRRTM1, LRRTM2, LRRTM4, LRTM1, LRTM2, LSAMP, LSM11, LTBP1, LTBP4, LUZP1, LVRN, LY6H, LYPD6, LYPD6B, LYST, LZTS3, MAB21L1, MACO1, MACROD2, MAGI1, MAGI3, MAML1, MAML3, MAN1A1, MAP2, MAP3K1, MAP3K13, MAP3K20, MAP3K4, MAP3K9, MAPK1, MAPK10, MAPK13, MAPK14, MAPK4, MAPK8, MAPK8IP2, MAPRE3, MARK1, MARK4, MAST1, MAST4, MATCAP2, MC4R, MCF2L2, MCU, MDGA1, MDGA2, ME1, ME2, ME3, MED12L, MEGF8, MEI1, MEIS2, MEIS3, MEST, METTL6, MEX3A, MFHAS1, MGARP, MGAT3, MGAT5B, MGST2, MICAL2, MICU1, MICU3, MIMS2, MINAR1, MIOS, MIPOL1, MKNK1, MKX, MLLT11, MLLT3, MMD, MMP15, MMP24, MN1, MOAP1, MOK, MORN4, MPHOSPH6, MPHOSPH8, MPHOSPH9, MPO, MRAP2, MRTFB, MSANTD2, MSH2, MSH4, MSRA, MSTN, MTCL3, MTFMT, MTNR1B, MTPN, MTSS1, MTUS2, MXD1, MYCN, MYEF2, MYH10, MYO15A, MYO16, MYO1B, MYO3A, MYO3B, MYO9A, MYT1, MYT1L, N4BP2, NAA50, NAALAD2, NALF1, NANOS3, NAPB, NAT10, NAT14, NAV3, NBEA, NBL1, NCALD, NCAN, NCDN, NCEH1, NCOA1, NCOA3, NCR3LG1, NDRG3, NDRG4, NDST3, NDST4, NDUFAF7, NDUFC2-KCTD14, NEB, NECAB2, NEGR1, NEIL1, NEK10, NEK11, NELL1, NET1, NETO1, NEU3, NEURL1, NGEF, NIM1K, NIN, NIPAL2, NIPSNAP3B, NKAIN1, NKAIN3, NLGN1, NME5, NME7, NMNAT2, NMT2, NOL4, NOP58, NOS1AP, NOVA2, NPAS2, NPM2, NPPC, NPSR1, NPTN, NPTXR, NR1D1, NR1D2, NR2F1, NR2F2, NR3C2, NR6A1, NRCAM, NREP, NRG1, NRG2, NRG3, NRGN, NRIP3, NRP2, NRSN1, NRSN2, NRXN1, NRXN2, NRXN3, NSD2, NSD3, NSF, NSG1, NSG2, NSMAF, NT5DC3, NTSR1, NUCB2, NUDT21, NUDT3, NUDT4, NUP50, NUP93, NWD2, NXPH2, NYAP2, OBSL1, OCIAD2, ODF2L, OGA, OGDHL, OGFR, OIT3, OLFM1, OLFM3, OPCML, OPRL1, OPRM1, OR2AG2, OR2H1, OR6A2, ORAI2, ORC3, OSBP2, OSBPL3, OSBPL5, OSBPL6, OSBPL8, OTUB2, OTX2, OVCH1, OXCT1, OXR1, P3H3, P4HA2, PACRG, PACSIN1, PACSIN2, PAG1, PAH, PAIP1, PAK1, PAK5, PAK6, PAM, PANK1, PANK3, PANX2, PAQR9, PARP8, PATJ, PBX1, PBX3, PBX4, PCBP3, PCDH10, PCDH15, PCDH17, PCDH7, PCDH8, PCED1B, PCLO, PCNX2, PCOLCE2, PCP4, PCP4L1, PCSK2, PDE10A, PDE3A, PDE3B, PDE4A, PDE4D, PDE9A, PDXK, PDZRN3, PECR, PELI2, PER3, PFDN4, PFKM, PGAP1, PGAP4, PGBD5, PGM2L1, PHACTR1, PHACTR2, PHF21B, PHTF1, PHTF2, PIANP, PIP5K1B, PIP5K1C, PITPNM3, PIWIL2, PKIA, PKIB, PKIG, PKNOX2, PLA2G4D, PLA2G4E, PLAGL1, PLCB1, PLCB4, PLCE1, PLCH1, PLCL2, PLCXD3, PLD5, PLEKHA5, PLEKHA6, PLEKHD1, PLEKHG5, PLEKHN1, PLEKHO1, PLGLB1, PLK2, PLPP5, PLPPR3, PLPPR4, PLS1, PLXDC1, PLXNA2, PLXNC1, PM20D2, PMEPA1, PNISR, PNMA2, PNMA8A, PNPLA3, PODN, PODXL2, POLN, POU2F1, PPARG, PPARGC1A, PPARGC1B, PPFIA2, PPFIA3, PPFIA4, PPIP5K1, PPM1E, PPM1K, PPM1L, PPP1R14C, PPP1R9B, PPP2R1A, PPP2R5D, PPP3CA, PPP3CB, PPP3CC, PPP4R4, PRB2, PRDM2, PREPL, PRICKLE1, PRICKLE2, PRKAA2, PRKAB2, PRKACB, PRKAR2B, PRKCA, PRKCB, PRKCE, PRKCI, PRKCZ, PRKG1, PRKRIP1, PRL, PROSER2, PRPF19, PRRT1, PRSS12, PSD, PSD3, PSIP1, PTCHD4, PTDSS1, PTGFRN, PTGR3, PTPN4, PTPN5, PTPRG, PTPRN, PTPRN2, PTPRO, PTPRR, PTPRS, PTPRT, PTPRU, PURA, QPRT, QRICH1, R3HDM1, RAB11FIP3, RAB11FIP4, RAB15, RAB26, RAB28, RAB37, RAB39A, RAB3A, RAB3B, RAB3C, RAB6B, RABGAP1L, RAD54L2, RAD9A, RAI1, RAI14, RALGAPA2, RALGPS2, RALYL, RANBP17, RAP1GAP2, RAP1GDS1, RAPGEF4, RAPGEFL1, RAPH1, RARB, RARS2, RASAL2, RASD2, RASEF, RASGRF1, RAVER2, RBBP9, RBFOX2, RBFOX3, RBM20, RBM25, RBMS3, RBPJL, RD3L, RDH12, REDIC1, REEP1, REEP2, RELN, RERE, RERG, REV3L, RFLNA, RFX1, RFX7, RFXAP, RGPD3, RGPD4, RGS17, RGS2, RGS6, RGS7, RGS7BP, RGS8, RHBDD2, RHBDL1, RHOT1, RIC8B, RIMBP2, RIMKLA, RIMS1, RIMS2, RIMS3, RIMS4, RND1, RNF103-CHMP3, RNF11, RNF150, RNF157, RNF175, RNF180, RNF208, RNF212, RNF24, RNFT2, RNGTT, RNLS, RNPC3, ROBO1, ROBO2, ROCK2, RORA, RORB, RPGRIP1L, RPP25, RPRD2, RPRM, RRAGD, RSBN1L, RTF1, RTKN2, RTN1, RTN2, RTN4RL1, RUNDC3A, RUNDC3B, RUNX1T1, RXRG, RYR2, SAMD14, SAMD5, SAMTOR, SARM1, SBK1, SCAI, SCAMP1, SCAMP5, SCG2, SCG3, SCGB1A1, SCLT1, SCMH1, SCN1A, SCN2A, SCN2B, SCN3A, SCN3B, SCN8A, SDC2, SDHD, SDK1, SEC16B, SEC22A, SEC24D, SEL1L3, SELENOI, SEMA3C, SEMA3E, SEMA4A, SEMA4F, SEMA6B, SEMA6C, SERPINE2, SERPINF1, SERTM1, SESN3, SETBP1, SEZ6, SEZ6L, SEZ6L2, SGCZ, SGIP1, SGPL1, SGSM1, SGSM2, SH3BGRL2, SH3BP5, SH3GL2, SH3PXD2A, SH3RF3, SHANK1, SHANK2, SHC3, SHD, SHISA7, SHISA8, SHISA9, SHISAL1, SHOC2, SHPRH, SIDT1, SIMC1, SIPA1L2, SKA2, SLC12A5, SLC16A10, SLC16A12, SLC16A14, SLC16A7, SLC1A4, SLC1A6, SLC1A7, SLC23A2, SLC25A12, SLC25A21, SLC25A22, SLC25A28, SLC25A34, SLC25A42, SLC26A8, SLC27A6, SLC2A13, SLC30A3, SLC32A1, SLC35D1, SLC35E3, SLC35F1, SLC35F2, SLC35F4, SLC35G2, SLC36A4, SLC37A1, SLC38A1, SLC38A8, SLC41A2, SLC41A3, SLC43A2, SLC44A5, SLC45A4, SLC49A4, SLC4A10, SLC5A8, SLC6A1, SLC6A11, SLC6A17, SLC6A6, SLC7A14, SLC7A8, SLC8A1, SLC8A2, SLC8A3, SLC9A5, SLC9B2, SLCO5A1, SLF1, SLITRK3, SLITRK5, SLK, SMAD1, SMAD3, SMAD9, SMAP1, SMARCA4, SMARCD3, SMCO4, SMIM13, SMIM8, SMPD3, SMYD3, SNAP25, SNAP91, SNCB, SNPH, SNRPN, SNTB2, SNTG1, SNTG2, SNURF, SNX10, SNX16, SNX32, SORBS2, SORCS1, SOS1, SOX11, SOX14, SOX15, SOX4, SOX5, SP5, SPAG16, SPATS2, SPEF2, SPEG, SPHKAP, SPIRE2, SPOCK1, SPOCK2, SPRYD3, SPTAN1, SPTB, SPTBN2, SPTBN4, SRGAP3, SRM, SRPK1, SRRM3, SRRM4, SRSF12, SSB, SSX2IP, ST6GAL2, ST6GALNAC5, ST8SIA3, STARD4, STAT4, STC1, STIM1, STK31, STMN3, STOX1, STOX2, STPG1, STRBP, STRIP2, STX1B, STX3, STXBP1, STXBP5, STXBP5L, SUFU, SUGP1, SULT1A1, SULT4A1, SUMO3, SUSD4, SV2A, SV2C, SVIL, SVOP, SYBU, SYCE1, SYCP2L, SYN2, SYN3, SYNDIG1L, SYNE1, SYNGAP1, SYNGR1, SYNGR3, SYNJ1, SYNPO2, SYNPR, SYT1, SYT13, SYT14, SYT16, SYT3, SYT4, SYT6, SYT7, SYT9, SYTL2, TAC1, TACC2, TAF4B, TAFA2, TAGLN3, TASP1, TBC1D16, TBC1D30, TBC1D31, TBC1D4, TBC1D8, TBC1D9, TBKBP1, TCAIM, TCEA3, TCF20, TDO2, TDRP, TEF, TEKTIP1, TENM3, TENM4, TEX9, TFDP2, TFR2, THSD4, THSD7A, THSD7B, THUMPD2, THY1, TIAM2, TIGD4, TIPRL, TLCD3B, TLCD4-RWDD3, TLE5, TMC2, TMED8, TMEFF2, TMEM106C, TMEM108, TMEM120B, TMEM127, TMEM130, TMEM132A, TMEM145, TMEM150C, TMEM170B, TMEM178A, TMEM178B, TMEM179, TMEM200C, TMEM215, TMEM232, TMEM25, TMEM260, TMEM263, TMEM266, TMEM268, TMEM38A, TMEM59L, TMEM63B, TMEM63C, TMEM67, TMEM72, TMEM8B, TMEM9, TMEM97, TMTC1, TMX4, TNFRSF25, TNFSF13B, TNIK, TNKS, TNRC6A, TNRC6B, TOP6BL, TOX, TOX2, TOX3, TP53INP2, TPBGL, TPST1, TPST2, TRAF3, TRANK1, TRAP1, TRERF1, TRHR, TRIB2, TRIM14, TRIM3, TRIM37, TRIM67, TRIM69, TRIM9, TRMT61B, TRMT9B, TRNP1, TRPC1, TRPC6, TRPC7, TRPM3, TSHZ1, TSLIG3B, TSNARE1, TSPAN12, TSPAN13, TSPAN18, TSPAN5, TSPOAP1, TSPYL1, TSPYL4, TTC21B, TTC3, TTC39B, TTC7B, TTC8, TTC9, TTLL1, TTYH3, TUB, TUBA8, TUBE1, TUSC3, TVP23A, TXNDC16, UAP1, UBA5, UBASH3B, UBE2D1, UBE2H, UBE2O, UBE3D, UBP1, UBR3, UBR5, UCHL1, UGDH, UGT2B4, ULK3, UNC13A, UNC13B, UNC13C, UNC5A, UNC5C, UNC5D, UNC79, UNC80, UNCX, UPK3B, UPP2, UQCRC2, USP22, USP46, USP49, USP7, UTP23, UXS1, VASH2, VAV3, VDAC3, VEZT, VGF, VGLL3, VLDLR, VOPP1, VPS13A, VPS36, VSNL1, VSTM2A, VSTM2L, VSTM4, VSTM5, VWA5A, VWC2L, WASF1, WDR17, WDR19, WDR47, WLS, WNK2, WNT3, WSCD2, XKR4, XKR6, XKR9, XPR1, XRN1, XYLT1, YEATS2, YIPF7, YPEL1, YWHAB, YWHAG, ZBTB18, ZBTB35, ZBTB4, ZBTB7C, ZC3H12C, ZC3H7A, ZC3H8, ZCCHC14, ZCCHC17, ZDBF2, ZDHHC13, ZEB1, ZER1, ZFHX3, ZFHX4, ZFP90, ZFPM2, ZFR2, ZFYVE27, ZFYVE28, ZFYVE9, ZIM2, ZMAT4, ZNF114, ZNF124, ZNF133, ZNF215, ZNF251, ZNF253, ZNF292, ZNF33B, ZNF346, ZNF382, ZNF385A, ZNF385B, ZNF385D, ZNF462, ZNF483, ZNF507, ZNF516, ZNF519, ZNF540, ZNF541, ZNF566, ZNF586, ZNF608, ZNF626, ZNF675, ZNF681, ZNF704, ZNF730, ZNF736, ZNF74, ZNF774, ZNF780B, ZNF789, ZNF821, ZNF875, ZNF91, ZNG1E, ZRANB3, ZSWIM3, ZYG11B
